Paper: PMC9953182
Source: Rummagene, which extracts columns of genes from supplementary tables. Genes are given as human symbols even where the study used another organism, and not in the table's order.

Column: biomedicines-11-00452.nxml--No
Caption: [46,47,48,49,50,51,52,53,54,55,56,57,58,59] and citations therein. For a list of processes and their abbreviations, refer to **Table 3**  Abbreviations for the types of reactions and processesDIFENCG1INMOUTREGRELSEPTRA
Genes (8): PI3 SERPINA4 SERPINB1 SERPINB5 SERPINB6 SERPINB8 SERPINB9 SERPINE2

Column: biomedicines-11-00452.nxml--Abbreviation
Genes (7): CD44 PRB3 REG1A REL TCF23 TNF TRA
